Paper: PMC9619055
Source: Rummagene, which extracts columns of genes from supplementary tables. Genes are given as human symbols even where the study used another organism, and not in the table's order.

Column: fgene-13-948505.nxml--Nearest_genes
Caption: showed LD with the top published variant to identify independent associations at known loci (**Table 2**)  Replication of 97 published loci at P perm <0.01ITGAM, ITGAXIRF5, TNPO3ANKS1A, PPARD, UHRF1BP1, DEF6AC011008.2, XKR6ANKRD27, PDCD5AC108047.1IRF1CARMIL1BTF3L4P3, LINC02528, TNFAIP3IKBKE, IL10, IL19, SRGAP2TYK2LINC00824C7orf72, IKZF1LOC100506023, TNFSF4STN1MIR3142, MIR3142HGSIGLEC5AL136961.1, TM9SF2AP5B1, OVOL1AL135901.1, RCBTB1GTF2H1ELF3ATXN2AL590385.2, FCGR2A, FCGR2CJAK2LOC102724596USP18COQ2LRRC18, PCDH15, WDFY4MFHAS1CTLA4, ICOSAL390957.1AC084364.4, LOC105369945PLD2SMYD3LINC01845AC092723, IRF8PARP11LRRK1TRAF3AC010327, TMEM86BBACH2LINC00870H2AC3P, H2BP5FBRSL1STAT4C1QTNF12ELF1LOC100507144, PDHXSLC15A4CD226ANKRD16DRAM1TPCN2AS1, MSCIRF3CDH23CCDC116, UBE2L3, YDJCDGKQLPPBBIP1PHTF1, PTPN22, RSBN1TNIP1AHNAK2, AHNAK2, PLD4HEATR3RASGRP3NCF2, NMNAT2, SMG7AC011933.4, GRB2, SLC25A19ETV3DSELOC284241AS1, IL12AFAM193A, TNIP2MAFTRRTNFRSF13BIPCEF1REREKITAP001122.1, ETS1, LINC02098FCRL5AC116036.2, PDHB, PXKAC112204.3, IL7RMTF1CD80, TIMMDC1, TMEM39AIL12RB2AF131216.5, BLKARID5BAC026954.1, ACAP1GTF2IRD1, LOC101926943RAD51BLEF1TERTLINC02253, RN7SKP181CDKN1B, CREBL2, GPR19ARHGAP15TRAPPC11BANK1RPS20
Genes (52): ANKRD16, ARHGAP15, ARID5B, ATXN2, BACH2, BANK1, BBIP1, C1QTNF12, CARMIL1, CD226, CDH23, COQ2, DGKQ, DRAM1, DSE, ELF1, ELF3, ETV3, FBRSL1, FCRL5, GTF2H1, HEATR3, IL12RB2, IPCEF1, IRF1, IRF3, JAK2, KIT, LEF1, LPP, LRRK1, MFHAS1, MTF1, PARP11, PLD2, RAD51B, RASGRP3, RERE, RPS20, SIGLEC5, SLC15A4, SMYD3, STAT4, STN1, TERT, TNFRSF13B, TNIP1, TPCN2, TRAF3, TRAPPC11, TYK2, USP18

Column: DataSheet2.xlsx-Supp_T3_Novel_loci_eQTL-Unnamed_6; DataSheet2.xlsx-Supp_T3_Novel_loci_eQTL-Unnamed_7
Caption: Click here for additional data file
Genes (13): ARMC9, B3GNT7, C2orf72, DIAPH3, FAR2, HTR2B, ITM2C, KCNJ8, LMNTD1, LONRF1, PSMD1, RASSF8, TBC1D24

Column: DataSheet2.xlsx-Supp_T3_Novel_loci_eQTL-Unnamed_28
Caption: Click here for additional data file
Genes (18): ACSL6, ARMC9, B3GNT7, C2orf72, CDKL3, DIAPH3, HTR2B, IL5, IRF1, ITM2C, LONRF1, P4HA2, PSMD1, RAD50, RAPGEF6, SLC22A4, SLC22A5, TXNDC15

Column: DataSheet2.xlsx-Supp_T3_Novel_loci_eQTL-Unnamed_35
Caption: Click here for additional data file
Genes (20): ACSL6, ARMC9, B3GNT7, C2orf72, CDKL3, DIAPH3, ENTPD3, HTR2B, IL5, IRF1, ITM2C, LONRF1, P4HA2, PDPN, PSMD1, RAD50, RAPGEF6, SLC22A4, SLC22A5, TXNDC15

Column: DataSheet2.xlsx-Supp_T3_Novel_loci_eQTL-Unnamed_37
Caption: Click here for additional data file
Genes (6): AGXT2, IRS1, MYRIP, NCK2, PTGDR, SLC19A3
